Paper: PMC11570363
Gene lists read by software from the paper's tables and supplementary files (Rummagene). Names were converted to human gene symbols, whatever the organism studied; row order is not kept.

Column: dgae107.nxml-Table_4-Unnamed_1
Genes (6): MITF, BRCA2, APC, HOXB13, DICER1, CHEK2
